Paper: PMC12436457
Gene lists read by software from the paper's tables and supplementary files (Rummagene). Names were converted to human gene symbols, whatever the organism studied; row order is not kept.

Column: fimmu-16-1605124.nxml-Table_1-Gene
Genes (17): AKR1B10 ARL14 BMP2 BMP5 CHP2 CNNM4 CRACD DHRS11 F2RL1 GLTP MOB3B MOGAT2 NFE2L3 SIAE SLC9A2 ST6GALNAC1 TMCC3

Column: fimmu-16-1605124.nxml-Table_2-Gene
Genes (5): BMP5 DHRS11 GLTP NFE2L3 TMCC3
